Paper: PMC8692298
Gene lists read by software from the paper's tables and supplementary files (Rummagene). Names were converted to human gene symbols, whatever the organism studied; row order is not kept.

Column: fonc-11-777037.nxml--Immune_cell
Caption: the correlation of EMC2 expression with immune cell biomarkers in BRCA. As shown in **Table 2**  Correlation analysis between EMC2 and biomarkers of immune cells in BRCA determined by GEPIA2 databaseB cellCD79ACD4+ T cellCD8+ T cellCD8BM1 MacrophageIRF5PTGS2M2 MacrophageVSIG4MS4A4ANeutrophilITGAMCCR7Dendritic cellsHLA-DQB1HLA-DRAHLA-DPA1CD1CNRP1ITGAXNK cellsKIR2DL3KIR2DL4KIR3DL1KIR3DL2KIR3DL3KIR2DS4Mast cellsTPSAB1CPA3HDCMS4A2Th1STAT4TNF-αTh2STAT6STAT5AIL13Th17IL17ATfh
Genes (31): IL13, CD8B, STAT5A, CD8A, IL17A, CPA3, CD1C, STAT6, HLA-DQB1, HDC, MS4A4A, CD4, PTGS2, KIR2DL3, KIR3DL3, VSIG4, CD79A, ITGAX, HLA-DRA, KIR2DS4, HLA-DPA1, MS4A2, TPSAB1, KIR3DL2, CCR7, KIR3DL1, ITGAM, IRF5, STAT4, KIR2DL4, NRP1
